Paper: PMC6943152
Gene lists read by software from the paper's tables and supplementary files (Rummagene). Names were converted to human gene symbols, whatever the organism studied; row order is not kept.

Column: CAM4-9-84-s001.xlsx-Sheet1-Unnamed_1
Caption: non‐oncogene subpanel in 56 gene panel were ranked in frequency by multiple prior analyses (**Supplement‐56**)  Click here for additional data file
Genes (38): NRG1, CTNNB1, AKT1, NRAS, BRAF, CCND1, CDK6, FGFR3, NTRK3, CDK4, ERBB3, FGFR2, MYC, NTRK1, ERBB4, MAP2K1, FGFR1, KRAS, FGF4, FLT3, PIK3CA, FGF3, KDR, JAK2, ARAF, MET, HRAS, ALK, SMO, ROS1, PDGFRA, EGFR, ERBB2, DDR2, FGF19, KIT, RAF1, PTCH1

Column: CAM4-9-84-s001.xlsx-Sheet1-Unnamed_3
Caption: non‐oncogene subpanel in 56 gene panel were ranked in frequency by multiple prior analyses (**Supplement‐56**)  Click here for additional data file
Genes (14): TSC2, STK11, RB1, KEAP1, TP53, CDKN2A, TSC1, CYP2D6, BRCA1, BRCA2, ATM, UGT1A1, DPYD, PTEN
